Gene lists read by software from the paper's tables and supplementary files (Rummagene). Names were converted to human gene symbols, whatever the organism studied; row order is not kept.

Genes (5): JUP DSG2 DSC2 DSP PKP2
Column: v1.xml-Table_2-Gene; v1.xml-Table_5-Gene

Paper: PMC3138067
